Paper: PMC13791880
Gene lists read by software from the paper's tables and supplementary files (Rummagene). Names were converted to human gene symbols, whatever the organism studied; row order is not kept.

Column: 44342_2026_92_MOESM1_ESM.xlsx-S1-gene; 44342_2026_92_MOESM1_ESM.xlsx-S2-gene
Genes (85): CEACAM16, CBLC, PPP1R37, GEMIN7, SCIMP, TOMM40, HESX1, APOC4, ALPK2, MINDY2, APOE, NECTIN2, CNTNAP2, ADAM10, HLA-DRB5, TSBP1, GPC2, RELB, AGFG2, CNN2, ADAMTS4, MS4A4A, ABCA7, CD2AP, PVRIG, PILRA, TRAPPC6A, APOC2, PTK2B, SPDYE3, MS4A2, CLASRP, CLU, SLC24A4, PICALM, PVR, HLA-DRA, RTF2, CEACAM19, RNF111, EPHA1, CR1L, CLPTM1, SORL1, LRCH4, CSTF1, IGSF23, CR1, NKPD1, MARK4, BCL3, INPP5D, ZFP3, ZYX, CHRNA2, HLA-DQA1, TREM2, CKM, MS4A6A, MS4A4E, CEACAM20, MS4A6E, EXOC3L2, BTNL2, CD33, EPHX2, SCARA3, NYAP1, CR2, KLC3, PILRB, MS4A3, HLA-DRB1, STAG3, APOC1, CASS4, KAT8, ZCWPW1, RABEP1, APH1B, BCAM, BIN1, TSPOAP1, SLTM, HLA-DQB1

Column: 44342_2026_92_MOESM1_ESM.xlsx-S4-gene
Genes (5): NECTIN2, RELB, AGFG2, SLC24A4, PVR
